Gene lists read by software from the paper's tables and supplementary files (Rummagene). Names were converted to human gene symbols, whatever the organism studied; row order is not kept.

Genes (6): ANXA1 ARG1 GAPDH IL10 IL1B IL6
Column: ADVS-12-e00505-s001.xlsx-Sheet1-Table_S6_Summary_of_primers_for_RT-PCR

Paper: PMC12442675
